Paper: PMC6060370 (part 2 of 2)
Gene lists read by software from the paper's tables and supplementary files (Rummagene). Names were converted to human gene symbols, whatever the organism studied; row order is not kept.

Column: Table_4.XLSX-E_WesternPleasure-Supplementary_Table_4E_Unprioritized_gene_list_in_the_Western_Pleasure_QH_subpopulation; Table_13.XLSX-Dataset_Western_Pleasure-Name_of_dataset_Western_Pleasure; Table_13.XLSX-Dataset_Western_Pleasure-Unnamed_3
Genes (78): AARS1, BHLHE40, CCDC106, CCNY, CD109, CDH5, CFDP1, CLNS1A, COG4, DDX19A, DDX19B, DDX28, DEPDC4, DUS2, DYRK3, EPS8L1, FAS, FCAR, FRMPD2, GLE1, GLG1, GRIK2, GRIK4, GRM7, HDDC2, HYDIN, IMPG1, JAKMIP1, KIAA1191, KIAA1217, KIF5B, KLK11, KLK12, KLK4, LENG8, MTO1, MYO6, NAT14, NLRP5, NOC3L, NTM, ODF2, OPCML, PARD3, PGLS, PIP4K2A, PMFBP1, PPIC, PRIMA1, RPS5, SC5D, SEMA3E, SF3B3, SIMC1, SLC17A5, SLC27A1, SLC35F3, SNX24, SORL1, STX12, TBCEL, TECTA, TPD52L1, TTYH1, U2AF2, UBASH3B, UNC79, VAC14, ZFHX3, ZNF274, ZNF329, ZNF530, ZNF544, ZNF581, ZNF583, ZNF667, ZNF784, ZNF8

Column: Table_4.XLSX-F_WorkingCow-Supplementary_Table_4F_Unprioritized_gene_list_in_the_Working_Cow_QH_subpopulation
Genes (77): AASDH, ABCA13, ABCG2, AK8, ANKFN1, ANKK1, APLP2, APP, ATG5, BCKDHB, CACNA2D1, CD320, CERS4, CFAP69, CLDN25, COL28A1, COL4A1, CYP39A1, DLC1, DLGAP4, DRD2, DYNC1I2, ELAPOR2, EPHA6, FABP7, FANCC, FGF12, GRID2, HERC5, HERC6, INF2, INVS, ITCH, LENG8, LENG9, MANBAL, MAP3K20, METTL16, NDUFA3, NFRKB, NGEF, NXN, OPCML, OR4P4, PARD3, PEX1, PIGU, PIP4K2A, PKD1L1, PLXDC2, PPP1R9A, PRDM10, PRM1, PRM3, PRPF31, RAB38, SLC1A2, SLC25A27, SPART, ST14, STX12, TEX47, TFPT, THADA, TMPRSS5, TRPC3, TSPAN9, TTYH1, UNC79, USP28, VWC2, ZBTB44, ZIC4, ZMAT4, ZNF804B, ZPBP, ZW10

Column: Table_10.XLSX-Dataset_Halter-Name_of_dataset_Halter; Table_10.XLSX-Dataset_Halter-Unnamed_3
Caption: FunRich3.0 functional enrichment and pathway analysis results for the halter QH subpopulation  Click here for additional data file
Genes (82): AATF, ALCAM, ANKFN1, APPBP2, ARMC12, ATP5IF1, BCAS3, CA4, CACNA2D1, CBX1, CCL1, CCL13, CCL2, CD164L2, CDC42EP4, CEP85L, CHIC2, CLPS, CNTNAP2, DNAJC8, EMX2, EYA3, FAM76A, FCN3, FGR, FZR1, GGNBP2, GINS3, GPATCH3, GPN2, GPR3, GRHL3, IFI6, KAZN, KDF1, KIFC3, LHFPL5, LHX1, LOXL1, MAP3K6, MED18, MTHFD1L, MYH11, NDE1, NF1, NFIC, NIPAL3, NR0B2, NUDC, PDS5B, PECAM1, PHACTR4, PLEKHM2, PLN, PML, PPM1D, PTAFR, PTPN18, RCC1, RPA2, SESN2, SIRAL2, SLC9A1, SNX11, SRPK1, SRRM3, STIM2, STOML1, STPG1, STX12, SYTL1, TBC1D21, TEKT5, TENT5B, THEMIS2, TIMP2, TMEM132E, TMEM222, UPK3A, WASF2, WDTC1, WNT7B

Column: Table_10.XLSX-Transcription_factor-Analysis_Transcription_factor
Caption: FunRich3.0 functional enrichment and pathway analysis results for the halter QH subpopulation  Click here for additional data file
Genes (156): ARID3A, ARNT, ASCL2, ATF1, ATF3, ATF4, ATF6, BACH1, BACH2, BSX, CDX2, CREB1, CTCF, CUX1, DLX2, DLX3, DLX5, E2F1, EBF1, EGR1, EHF, ELF1, ELF2, ELF3, ELK1, EN1, ESR1, ESRRA, ETS1, ETV7, FEV, FOS, FOSB, FOXA1, FOXC1, FOXD1, FOXD3, FOXJ2, FOXK1, GABPA, GATA1, GFI1, GSC, GUCY2D, HENMT1, HERPUD1, HNF1A, HNF4A, HOXA13, HOXA3, HOXA5, HOXA7, HOXA9, HOXB13, HOXB3, HOXB4, HOXB6, HOXB9, HOXC10, HOXC6, HOXC9, HOXD8, HSF1, INSM1, IRF1, ISL2, ITGAL, JDP2, JUN, JUNB, JUND, KLF7, LHX3, LHX4, LHX8, MAF, MAFB, MAFK, MEF2A, MEIS2, MNX1, MSX2, MYC, MYF5, NANOG, NFE2, NFIC, NFYA, NHLH1, NKX1-1, NKX2-1, NKX3-1, NKX6-1, NOBOX, NR1H3, NR1H4, NR4A2, NR5A1, NR5A2, NR6A1, NRF1, ONECUT1, OTX1, OTX2, PAX4, PAX6, PAX7, PBX1, PDX1, PHOX2A, PITX1, PITX3, PLAU, POU2F1, POU3F2, POU3F4, POU4F3, POU5F1, POU6F1, PPARA, PPARG, PRRX2, RAB40B, RARA, RBPJ, REST, RFX1, RORA, RREB1, RUNX2, RXRA, SF1, SOAT1, SOX1, SP1, SP4, SPDEF, SPI1, SRF, STAT1, TAL1, TCF12, TCF3, TEAD1, TFAP2A, TFAP4, TGIF1, TLX2, VSX2, YY1, ZBTB14, ZBTB18, ZEB1, ZIC1, ZNF143, ZNF513

Column: Table_9.XLSX-Dataset_Cutting-Name_of_dataset_Cutting; Table_9.XLSX-Dataset_Cutting-Unnamed_3
Caption: 11.1 (Mi et al., 2017) and FunRich3.0 (http://funrich.org/index.html) (Pathan et al., 2015). Supplementary Tables **9**  FunRich3.0 functional enrichment and pathway analysis results for the cutting QH subpopulation  Click here for additional data file
Genes (127): ACOT7, ACTR6, ADGRB3, ANKFN1, ARL5A, ARSJ, BCO2, BLTP3B, BMP3, C6orf163, CAVIN2, CCNA1, CDH26, CEP290, CLSTN1, CLTA, CNOT11, CNR1, COMMD10, CPEB4, CPSF2, CSMD2, CSRNP3, CTNNBIP1, CWC22, CYBRD1, CYP39A1, DCAF17, DEPDC4, DLAT, DPF3, DRC10, DUSP5, DYNC1I2, DZANK1, ECHDC2, EIF2B3, EPC1, ERBB3, ERICH2, FAM217B, FRAS1, GAD1, GALNT3, GJB7, GLE1, GLIPR2, GNE, GORASP2, H6PD, IFNLR1, IL18, IL22RA1, ITPRID1, KCNIP1, KIAA1191, KLHL23, LUC7L, LZIC, MDN1, METTL5, METTL8, MYO3B, NABP1, NEB, NFE2L2, NKAPD1, NMI, NMNAT1, NPAS2, NR1H4, ODF2, OLFML1, OR6A2, ORC3, PDHX, PIH1D2, PIK3CD, PIP4K2A, PNRC2, PPFIBP2, PRKG2, RARS2, RASGEF1B, RBM43, RECK, RIF1, RIMS1, RLIG1, SCN1A, SCN7A, SCN9A, SCYL2, SERTM1, SESTD1, SLC17A8, SLC1A5, SLC25A12, SLC25A27, SLC25A33, SLC35A1, SMIM8, SPACA1, SPART, SPSB1, SRSF10, SSB, SYCP2, SYT9, TEAD1, TEX12, TIMM8B, TIMP2, TLK1, TMEFF2, TMEM132E, TMEM201, TMTC3, TNFAIP6, TTC21B, TTYH1, UBE4B, UBR3, ZC3H11D, ZFYVE1, ZNF292, ZNF385B

Column: Table_9.XLSX-Transcription_factor-Analysis_Transcription_factor
Genes (185): ALX1, ARID3A, ARNT, ASCL2, ATF1, ATF3, ATF4, ATF6, BACH1, BACH2, BARHL1, BARX1, BARX2, BSX, CDX2, CEBPD, CREB1, CRX, CTCF, CUX1, DBX1, DBX2, DLX2, DLX3, DLX5, DMBX1, E2F1, E4F1, EBF1, EGR1, EHF, ELF1, ELF2, ELF3, ELK1, EN1, EOMES, ESR1, ESR2, ESRRA, ESX1, ETS1, ETV7, FEV, FOS, FOSB, FOXA1, FOXC1, FOXD1, FOXD3, FOXJ2, FOXK1, FOXO1, GABPA, GATA1, GBX1, GBX2, GFI1, GLI1, GSC, GUCY2D, HENMT1, HERPUD1, HMX1, HNF1A, HNF4A, HOXA10, HOXA13, HOXA3, HOXA5, HOXA7, HOXA9, HOXB13, HOXB3, HOXB4, HOXB7, HOXB8, HOXB9, HOXC10, HOXC6, HOXC9, HOXD10, HOXD8, HSF1, INSM1, IRF1, ISL2, ISX, JDP2, JUN, JUNB, JUND, KLF7, LHX3, LHX4, LHX8, LMO2, MAF, MAFB, MEF2A, MEIS2, MNX1, MSX1, MSX2, MYC, MYF5, NANOG, NFE2, NFIC, NFYA, NHLH1, NKX1-1, NKX2-1, NKX3-1, NKX6-1, NOBOX, NR1H3, NR4A2, NR5A1, NR5A2, NR6A1, NRF1, ONECUT1, OTX1, OTX2, PAX4, PAX5, PAX6, PAX7, PBX1, PDX1, PHOX2A, PITX1, PITX3, PKNOX1, PLAU, POU2F1, POU3F2, POU3F3, POU3F4, POU4F3, POU5F1, POU6F1, PPARA, PPARG, PRRX1, PRRX2, RAB40B, RARA, RBPJ, REST, RFX1, RORA, RREB1, RUNX1, RUNX2, RXRA, SF1, SOAT1, SOX1, SP1, SP4, SPDEF, SPI1, SRF, STAT1, TAL1, TBX5, TBXT, TCF12, TCF3, TEAD1, TFAP2A, TFAP4, TGIF1, VAX2, VSX2, WT1, YY1, ZBTB14, ZBTB18, ZEB1, ZIC1, ZNF143, ZNF513

Column: Table_15.XLSX-Dataset_Working_Cow-Name_of_dataset_Working_Cow; Table_15.XLSX-Dataset_Working_Cow-Unnamed_3
Caption: In addition, when comparing the 36 signatures of selection identified by Beltrán et al. (20**15**)  FunRich3.0 functional enrichment and pathway analysis results for the working cow QH subpopulation  Click here for additional data file
Genes (74): AASDH, ABCA13, ABCG2, AK8, ANKFN1, ANKK1, APLP2, APP, ATG5, BCKDHB, CACNA2D1, CD320, CERS4, CFAP69, CLDN25, COL28A1, COL4A1, CYP39A1, DLC1, DLGAP4, DRD2, DYNC1I2, ELAPOR2, EPHA6, FABP7, FANCC, FGF12, GRID2, HERC5, HERC6, INF2, INVS, ITCH, LENG8, LENG9, MANBAL, METTL16, NDUFA3, NFRKB, NGEF, NXN, OPCML, OR4P4, PARD3, PEX1, PIGU, PIP4K2A, PKD1L1, PLXDC2, PPP1R9A, PRDM10, PRM1, PRPF31, RAB38, SLC1A2, SLC25A27, SPART, ST14, STX12, TFPT, THADA, TMPRSS5, TRPC3, TSPAN9, TTYH1, UNC79, USP28, VWC2, ZBTB44, ZIC4, ZMAT4, ZNF804B, ZPBP, ZW10

Column: Table_15.XLSX-Transcription_factor-Analysis_Transcription_factor
Genes (173): ARID3A, ARNT, ASCL2, ATF1, ATF3, ATF4, BACH1, BACH2, BARHL1, BARX1, BARX2, BSX, CDX2, CREB1, CRX, CTCF, DBX1, DBX2, DLX2, DLX3, DLX5, DMBX1, E2F1, EBF1, EGR1, EHF, ELF1, ELF2, ELF3, ELK1, EN1, EOMES, ESR1, ESR2, ESRRA, ESX1, ETS1, ETV7, FEV, FOS, FOSB, FOXA1, FOXC1, FOXD1, FOXD3, FOXJ2, FOXO1, GABPA, GATA1, GBX1, GBX2, GFI1, GLI1, GSC, GUCY2D, HENMT1, HERPUD1, HMX1, HNF1A, HNF4A, HOXA13, HOXA3, HOXA5, HOXA7, HOXA9, HOXB13, HOXB3, HOXB4, HOXB6, HOXB7, HOXB8, HOXB9, HOXC9, HOXD8, HSF1, INSM1, IRF1, ISL2, ISX, ITGAL, JDP2, JUN, JUNB, JUND, KLF7, LHX3, LHX4, LHX8, LMO2, MAF, MAFB, MEF2A, MEIS2, MNX1, MSX1, MSX2, MYC, MYF5, NANOG, NFIC, NFYA, NHLH1, NKX1-1, NKX2-1, NKX3-1, NKX6-1, NOBOX, NR1H3, NR1H4, NR4A2, NR5A1, NR5A2, NR6A1, NRF1, ONECUT1, OTX1, OTX2, PAX4, PAX5, PAX6, PAX7, PBX1, PHOX2A, PITX1, PITX3, PLAU, POU2F1, POU3F2, POU3F3, POU3F4, POU4F3, POU5F1, POU6F1, PPARA, PPARG, PRRX1, PRRX2, RAB40B, RARA, RBPJ, REST, RFX1, RORA, RREB1, RUNX1, RXRA, SF1, SOAT1, SOX1, SP1, SP4, SPDEF, SPI1, SRF, STAT1, TAL1, TBX5, TBXT, TCF12, TCF3, TEAD1, TFAP4, TGIF1, TLX2, VAX2, VSX2, YY1, ZBTB14, ZBTB18, ZEB1, ZIC1, ZNF143, ZNF513

Column: Table_13.XLSX-Transcription_factor-Analysis_Transcription_factor
Caption: show a collection of 24 genes located within ROI on ECA7 (see Supplementary Table **13**)  FunRich3.0 functional enrichment and pathway analysis results for the western pleasure QH subpopulation  Click here for additional data file
Genes (167): ARID3A, ARNT, ASCL2, ATF1, ATF3, ATF4, ATF6, BACH1, BACH2, BARHL1, BARX1, BARX2, CDX2, CREB1, CRX, CTCF, DBX1, DBX2, DLX5, DMBX1, E2F1, EBF1, EGR1, EHF, ELF1, ELF2, ELK1, EN1, EOMES, ESR1, ESR2, ESRRA, ESX1, ETS1, ETV7, FEV, FOS, FOSB, FOXA1, FOXC1, FOXD1, FOXD3, FOXJ2, FOXK1, FOXO1, GABPA, GATA1, GBX1, GBX2, GFI1, GSC, GUCY2D, HENMT1, HERPUD1, HMX1, HNF1A, HNF4A, HOXA3, HOXA5, HOXA7, HOXA9, HOXB13, HOXB3, HOXB4, HOXB6, HOXB7, HOXB9, HOXC6, HOXC9, HOXD8, HSF1, INSM1, IRF1, ISL2, ISX, ITGAL, JDP2, JUN, JUNB, JUND, KLF7, LHX3, LHX4, LHX8, LMO2, MAF, MAFB, MEF2A, MEIS2, MNX1, MSX1, MSX2, MYC, MYF5, NFE2, NFIC, NFYA, NHLH1, NKX1-1, NKX2-1, NKX6-1, NOBOX, NR1H3, NR1H4, NR4A2, NR5A1, NR5A2, NR6A1, NRF1, ONECUT1, OTX1, OTX2, PAX4, PAX6, PAX7, PBX1, PDX1, PHOX2A, PITX1, PITX3, PLAU, POU2F1, POU3F2, POU3F3, POU3F4, POU4F3, POU5F1, POU6F1, PPARG, PRRX1, PRRX2, RAB40B, RARA, RBPJ, REST, RFX1, RORA, RREB1, RUNX2, RXRA, SF1, SIX1, SOAT1, SOX1, SP1, SP4, SPI1, SRF, STAT1, TAL1, TBX5, TCF12, TCF3, TEAD1, TFAP2A, TFAP4, TGIF1, TLX2, VAX2, VSX2, YY1, ZBTB14, ZBTB18, ZEB1, ZIC1, ZNF143, ZNF513

Column: Table_1.XLSX-Sheet1-Unnamed_1
Caption: and metabolic pathways of interest was generated using the PolySearch2.0 algorithm (Liu et al., 20**1**)  List of seed genes obtained using the PolySearch 2.0 algorithm based on skeletal muscle development, central nervous system development and metabolism  Click here for additional data file
Genes (10): CXCL12, CYP2D6, GAL, GRIN1, GRM1, KIF5C, LTB, NPY, TFRC, TNFSF4

Column: Table_1.XLSX-Sheet1-Unnamed_2
Genes (10): APOA2, APOA5, APOE, BDNF, GHRL, INSR, PLAGL1, PPARA, TF, ZFHX3

Column: Table_12.XLSX-Dataset_Reining-Name_of_dataset_Reining; Table_12.XLSX-Dataset_Reining-Unnamed_3
Caption: FunRich3.0 functional enrichment and pathway analysis results for the reining QH subpopulation  Click here for additional data file
Genes (77): ABCA13, ANO7, ARHGAP20, ARMC12, BACE1, CEP164, CLTA, CXCL14, D2HGDH, DCAF11, DDX11, DTYMK, ECPAS, FARP2, FDX1, FGF20, GAL3ST2, GNE, GPR35, HDLBP, HECW1, HSD17B11, IFT88, IGFBP1, IL10RA, IL9, INIP, ITFG2, ITGB2, KIAA1958, KIF1A, KPNB1, LYPLAL1, MCPH1, MEFV, MEIOB, MFSD8, NDUFA10, NME8, NRIP1, NRIP2, NRL, PCK2, PCSK7, PITPNC1, PITX1, POU2AF1, POU2AF2, POU2AF3, PPIC, PPP1R13B, PPP1R7, PRMT8, PRTFDC1, RAB31, RDX, RNF212B, RNF214, RPS9, SIDT2, SLC22A17, SLC26A8, SRPK1, STK25, STX12, SVEP1, TAGLN, TBC1D23, TBCK, THAP4, TMPRSS13, TPD52L1, TSEN34, TSPAN9, WASHC1, ZC3H12C, ZNF200

Column: Table_12.XLSX-Transcription_factor-Analysis_Transcription_factor
Caption: FunRich3.0 functional enrichment and pathway analysis results for the reining QH subpopulation  Click here for additional data file
Genes (156): ARID3A, ASCL2, ATF1, ATF3, ATF4, ATF6, BACH1, BACH2, BARHL1, BARX1, BSX, CDX2, CREB1, CRX, CTCF, CUX1, DLX2, DLX5, DMBX1, E4F1, EBF1, EGR1, EHF, ELF1, ELF2, ELF3, ELK1, EN1, EOMES, ESR1, ESR2, ESRRA, ESX1, ETS1, ETV7, FEV, FOS, FOSB, FOXA1, FOXC1, FOXD1, FOXD3, FOXJ2, FOXK1, FOXO1, GABPA, GATA1, GBX1, GFI1, GLI1, GSC, GUCY2D, HENMT1, HERPUD1, HMX1, HNF1A, HNF4A, HOXA13, HOXA3, HOXA5, HOXA9, HOXB13, HOXB3, HOXB4, HOXB7, HOXB8, HOXB9, HOXC10, HOXC9, HOXD10, HOXD8, HSF1, IRF1, ISL2, ISX, JDP2, JUN, JUNB, JUND, KLF7, LHX3, LHX4, LHX8, LMO2, MAF, MAFB, MEF2A, MEIS2, MSX1, MSX2, MYC, MYF5, NFE2, NFIC, NFYA, NHLH1, NKX1-1, NKX2-1, NKX6-1, NOBOX, NR1H3, NR4A2, NR5A1, NR5A2, NR6A1, NRF1, ONECUT1, OTX1, PATZ1, PAX6, PAX7, PBX1, PHOX2A, PITX1, PITX3, PLAU, POU2F1, POU3F2, POU3F4, POU4F3, POU5F1, POU6F1, PPARG, PRRX1, PRRX2, RAB40B, RARA, REST, RFX1, RORA, RREB1, RXRA, SF1, SOAT1, SOX1, SP1, SP4, SPI1, SRF, STAT1, TAL1, TCF12, TCF3, TEAD1, TFAP4, TGIF1, TLX2, VAX2, VSX2, YY1, ZBTB14, ZBTB18, ZEB1, ZIC1, ZNF143, ZNF513

Column: Table_6.XLSX-Cutting_CNS-Gene_name
Caption: Genes identified by Endeavor using the central nervous system seed gene list in all 6 QH subpopulations ranked by p-value. Each column on the table corresponds to a human-based data source used by Endeavor-GW to rank the provided list of genes based on the seed genes. These are: gene and protein function, chemical information, biomolecular pathways, phenotypic information, interaction networks, expression profiles, expression ontologies, and sequence-based features  Click here for additional data file
Genes (130): ACOT7, ACTR6, ANKFN1, ARL5A, ARSJ, BCO2, BDNF, BLTP3B, BMP3, C6orf163, CCNA1, CDH26, CEP290, CLSTN1, CLTA, CNR1, COMMD10, CPEB4, CPSF2, CSMD2, CSRNP3, CTNNBIP1, CWC22, CXCL12, CYBRD1, CYP2D6, CYP39A1, DCAF17, DEPDC4, DLAT, DPF3, DRC10, DYNC1I2, DZANK1, ECHDC2, EIF2B3, EPC1, ERBB3, FAM217B, FRAS1, GAD1, GAL, GALNT3, GJB7, GLE1, GLIPR2, GNE, GORASP2, GRIN1, GRM1, H6PD, IL18, IL22RA1, ITPRID1, KCNIP1, KIAA1191, KIF5C, KLHL23, LTB, LUC7L, LZIC, MDN1, METTL5, METTL8, MYO3B, NABP1, NEB, NFE2L2, NKAPD1, NMI, NMNAT1, NPAS2, NPY, NR1H4, ODF2, OLFML1, OR6A2, ORC3, PDHX, PIH1D2, PIK3CD, PIP4K2A, PNRC2, PPFIBP2, PRKG2, RARS2, RASGEF1B, RBM43, RECK, RIF1, RIMS1, RLIG1, SCN1A, SCN7A, SCN9A, SCYL2, SERTM1, SESTD1, SLC17A8, SLC1A5, SLC25A12, SLC25A27, SLC25A33, SLC35A1, SPACA1, SPSB1, SRSF10, SSB, SYCP2, SYT9, TEAD1, TEX12, TFRC, TIMM8B, TIMP2, TLK1, TMEFF2, TMEM132E, TMEM201, TMTC3, TNFAIP6, TNFSF4, TTC21B, TTYH1, UBE4B, UBR3, ZC3H11D, ZFYVE1, ZNF292, ZNF385B

Column: Table_6.XLSX-Halter_CNS-Gene_name
Genes (91): AATF, ALCAM, ANKFN1, APPBP2, ARMC12, ATP5IF1, BCAS3, BDNF, CA4, CACNA2D1, CBX1, CCL1, CCL13, CCL2, CD164L2, CDC42EP4, CEP85L, CHIC2, CLPS, CNTNAP2, CXCL12, CYP2D6, DNAJC8, EMX2, EYA3, FAM76A, FCN3, FGR, FZR1, GAL, GGNBP2, GINS3, GPATCH3, GPN2, GPR3, GRHL3, GRIN1, GRM1, IFI6, KAZN, KIF5C, KIFC3, LHFPL5, LHX1, LOXL1, LTB, MAP3K6, MED18, MTHFD1L, MYH11, NDE1, NF1, NFIC, NIPAL3, NPY, NR0B2, NUDC, PDS5B, PECAM1, PHACTR4, PLEKHM2, PLN, PML, PPM1D, PTAFR, PTPN18, RCC1, RPA2, SESN2, SIRAL2, SLC9A1, SNX11, SRPK1, SRRM3, STIM2, STOML1, STPG1, STX12, SYTL1, TBC1D21, TEKT5, TENT5B, THEMIS2, TIMP2, TMEM132E, TMEM222, TNFSF4, UPK3A, WASF2, WDTC1, WNT7B

Column: Table_6.XLSX-Racing_CNS-Gene_name
Genes (168): A1CF, ABCC9, ABLIM3, ACER3, ADPGK, ANKRD6, ARHGAP20, ARID3B, ARIH1, ATAD1, B3GNT6, BAG3, BBS4, BDNF, CACUL1, CASP8, CCDC33, CCNB1, CENPH, CHRNA3, CHRNA5, CHRNB4, CIB4, CIMAP1C, CIMIP2C, CLIP1, CLK3, CNTN1, COA1, COMMD4, COX5A, CPLX3, CRABP1, CSK, CSPG4, CSTF2T, CXCL12, CYP11A1, CYP1A1, CYP1A2, CYP2D6, DCAF11, DDX11, DENND10, DKK1, DNAJA4, EDC3, EIF3A, ETFA, FAM204A, FAM219B, FDX1, FLACC1, GAL, GOLT1B, GPR142, GRIN1, GRK5, GRM1, HECW1, HMCN2, HSPD1, HSPE1, IL31, INPP5F, INSYN1, INVS, IREB2, ISL2, ISLR, KGD4, KIF5C, KIRREL3, KLHL29, LCN15, LINGO1, LMAN1L, LOXL1, LRRC32, LRRC43, LRRC49, LTB, MAN2C1, MCMBP, MGAT5, MINPP1, MLXIP, MPI, MYO9A, NEIL1, NEO1, NPTN, NPY, NRG4, NRL, NTN1, PACSIN2, PAPSS2, PARP6, PCK2, PCLO, PDHX, PEAK1, PKM, PKP4, PML, POLR2E, POU2AF1, POU2AF2, PPCDC, PRDX3, PRKCA, PRKG1, PRLHR, PRMT2IP, PRPSAP1, PSMA4, PSTPIP1, PTEN, PTGES, PTPN9, RAB11FIP2, RAB35, RABL6, RCN2, RDX, RGS10, RILPL2, RPP25, RPS28, RRAGD, SCAMP2, SCAMP5, SCAPER, SEC23IP, SEMA7A, SENP8, SGMS1, SIN3A, SKIC8, SLIT1, SNUPN, SNX33, SPOCK1, ST3GAL4, ST7L, STK17A, STOML1, STRA6, SYT3, TANC2, TBC1D21, TIAL1, TMEM202, TMEM71, TMEM98, TNFSF4, TSKU, TSPAN3, TSPAN9, UBE2Q2, UBL7, ULK3, VWC2, YTHDC2, ZC3H12C, ZPBP, ZWINT

Column: Table_6.XLSX-Reining_CNS-Gene_name
Genes (84): ABCA13, ANO7, ARHGAP20, ARMC12, BACE1, BDNF, CEP164, CLTA, CXCL12, CXCL14, CYP2D6, D2HGDH, DCAF11, DDX11, DTYMK, ECPAS, FARP2, FDX1, FGF20, GAL, GAL3ST2, GNE, GPR35, GRIN1, GRM1, HDLBP, HECW1, HSD17B11, IFT88, IGFBP1, IL10RA, IL9, INIP, ITFG2, ITGB2, KIAA1958, KIF1A, KIF5C, KPNB1, LTB, LYPLAL1, MCPH1, MEFV, MEIOB, MFSD8, NDUFA10, NME8, NPY, NRIP1, NRIP2, NRL, PCK2, PCSK7, PITPNC1, PITX1, POU2AF1, POU2AF2, PPIC, PPP1R13B, PPP1R7, PRMT8, PRTFDC1, RAB31, RDX, RNF214, RPS9, SIDT2, SLC22A17, SLC26A8, SRPK1, STK25, STX12, SVEP1, TAGLN, TBC1D23, TBCK, THAP4, TMPRSS13, TNFSF4, TPD52L1, TSEN34, TSPAN9, ZC3H12C, ZNF200

Column: Table_6.XLSX-WesternPleasure_CNS-Gene_name
Genes (85): AARS1, BDNF, BHLHE40, CCDC106, CCNY, CD109, CDH5, CFDP1, CLNS1A, COG4, CXCL12, CYP2D6, DDX19A, DDX19B, DDX28, DEPDC4, DYRK3, EPS8L1, FAS, FCAR, FRMPD2, GAL, GLE1, GLG1, GRIK2, GRIK4, GRIN1, GRM1, GRM7, HDDC2, HYDIN, IMPG1, JAKMIP1, KIAA1191, KIAA1217, KIF5B, KIF5C, KLK11, KLK12, KLK4, LENG8, LTB, MTO1, MYO6, NAT14, NLRP5, NOC3L, NPY, NTM, ODF2, OPCML, PARD3, PGLS, PIP4K2A, PMFBP1, PPIC, PRIMA1, RPS5, SEMA3E, SF3B3, SLC17A5, SLC27A1, SLC35F3, SNX24, SORL1, STX12, TBCEL, TECTA, TNFSF4, TPD52L1, TTYH1, U2AF2, UBASH3B, UNC79, VAC14, ZFHX3, ZNF274, ZNF329, ZNF530, ZNF544, ZNF581, ZNF583, ZNF667, ZNF784, ZNF8

Column: Table_6.XLSX-WorkingCow_CNS-Gene_name
Genes (82): AASDH, ABCA13, ABCG2, AK8, ANKFN1, ANKK1, APLP2, APP, ATG5, BCKDHB, BDNF, CACNA2D1, CD320, CERS4, CLDN25, COL28A1, COL4A1, CXCL12, CYP2D6, CYP39A1, DLC1, DLGAP4, DRD2, DYNC1I2, ELAPOR2, EPHA6, FABP7, FANCC, FGF12, GAL, GRID2, GRIN1, GRM1, HERC5, HERC6, INF2, INVS, ITCH, KIF5C, LENG8, LENG9, LTB, MANBAL, METTL16, NDUFA3, NFRKB, NGEF, NPY, NXN, OPCML, OR4P4, PARD3, PEX1, PIGU, PIP4K2A, PKD1L1, PLXDC2, PPP1R9A, PRDM10, PRM1, PRPF31, RAB38, SLC1A2, SLC25A27, ST14, STX12, TFPT, THADA, TMPRSS5, TNFSF4, TRPC3, TSPAN9, TTYH1, UNC79, USP28, VWC2, ZBTB44, ZIC4, ZMAT4, ZNF804B, ZPBP, ZW10
